Paper: PMC12418478
Gene lists read by software from the paper's tables and supplementary files (Rummagene). Names were converted to human gene symbols, whatever the organism studied; row order is not kept.

Column: mmc1.pdf-0-Gene_symbol
Genes (6): BCL2, FLNA, FLNC, GAPDH, MMP2, MMP9
